Paper: PMC5539301 (part 5 of 5)
Source: Rummagene, which extracts columns of genes from supplementary tables. Genes are given as human symbols even where the study used another organism, and not in the table's order.

Column: 41598_2017_7481_MOESM6_ESM.xlsx-breast-Genes_in_PIE-MIN
Caption: (Supplementary Data 4) onto PIE-MINs of ovarian, breast, and pancreatic cancers, respectively (Supplementary Data **5**)  Supplementary Dataset 5
Genes (1029): A1BG, AAAS, ABCA1, ABCB1, ABCB6, ABI1, ABL1, ACAP2, ACD, ACLY, ACOT8, ACTA1, ACTB, ACTG1, ACTN3, ADAMTSL4, ADAMTSL5, ADRB2, ADSL, ADSS2, AFF4, AGO1, AGO2, AGO3, AGO4, AGPAT4, AIRE, AIRIM, AKAP8L, AKAP9, ALB, ALG13, ALPL, AMBRA1, AMOT, AMOTL2, ANKRD24, ANXA6, ANXA7, AP1AR, APIP, APP, AR, ARCN1, ARID1A, ARID2, ARIH1, ARIH2, ARL4D, ARNT2, ARPC5L, ATG2A, ATG9A, ATM, ATP5F1A, ATP5F1B, ATXN1, ATXN1L, ATXN2L, ATXN7, AUH, AURKA, B4GALT1, BAP1, BARD1, BCL3, BCL6, BCL6B, BID, BIRC7, BLM, BLTP2, BMI1, BMP2, BRAP, BRCA1, BRCC3, BRMS1, BTG1, BTRC, BYSL, C11orf68, C1QBP, C1orf56, C21orf58, C8orf33, C9orf72, CACUL1, CAD, CALM1, CAMKK1, CAND1, CAPRIN1, CARD11, CARNS1, CARS1, CASP2, CASP3, CASP8, CBLC, CBX5, CCDC8, CCDC88A, CCDC88B, CCNA1, CCNA2, CCNB1, CCNE1, CCP110, CCT2, CCT3, CCT6A, CCT7, CD36, CD3E, CD40LG, CD5L, CDC34, CDC5L, CDH1, CDK1, CDK18, CDK2, CDK4, CDK5, CDK6, CDK9, CDKN1A, CDKN2C, CEACAM4, CEBPA, CEBPB, CEP170, CEP250, CFAP58, CFL1, CFTR, CGGBP1, CHAF1A, CHCHD2, CHCHD3, CHD3, CHD4, CHEK2, CHLSN, CHM, CHUK, CIRBP, CKS1B, CLIC4, CLTC, CNNM3, CNOT1, CNOT10, CNOT2, CNOT3, CNOT6, CNOT7, CNOT8, CNOT9, COMMD1, COPS4, COPS5, COPS6, CPNE2, CPSF1, CPSF2, CPSF6, CREBBP, CRK, CRYAB, CSGALNACT2, CSNK1G1, CST4, CTNNB1, CTNNBIP1, CUL1, CUL2, CUL3, CUL4A, CUL4B, CUL5, CUL7, CUTC, CXXC1, CYTH1, DBF4B, DCAF16, DCLRE1A, DDB1, DDX1, DDX10, DDX17, DDX18, DDX24, DDX47, DDX5, DDX55, DDX6, DESI2, DFFB, DGKA, DHPS, DHX9, DIMT1, DIRAS1, DMRT2, DNAJB1, DNM2, DNTT, DOCK1, DPF2, DRAP1, DSTYK, DTNB, DVL3, DYNC1H1, DYNC1LI1, E2F1, E2F4, EBNA1BP2, ECT2, EED, EEF1A1, EEF1B2, EEF1G, EFEMP2, EGFR, EGLN3, EGR1, EHMT1, EIF2AK2, EIF2S2, EIF3A, EIF3D, EIF3E, EIF4A2, EIF4E2, EIF4EBP1, EIF5A, EIF5A2, EIF5B, EIF6, ELF1, ELF2, ELK1, ELOA, EML2, ENAH, ENO1, ENTPD6, EP300, EPM2AIP1, EPOR, EPS8, EPS8L3, ERBB2, ERCC6, ESR1, ESR2, ESRRA, ESS2, EWSR1, EXOSC1, EXOSC5, EXOSC8, EZH2, F10, F2RL2, FAF1, FAM131B, FANCC, FANCD2, FANCM, FASLG, FBF1, FBXO25, FBXO45, FBXO5, FBXW11, FBXW7, FBXW8, FGF3, FGFR1, FGFR2, FGFR4, FHIT, FHL2, FHL3, FIP1L1, FKBP5, FLAD1, FLCN, FLI1, FLNA, FN1, FOS, FOXO3, FOXO4, FOXO6, FOXP3, FRMD8, FSCN2, FSD1, FUBP3, FUS, FXR2, G3BP1, GABARAPL1, GABPA, GAL3ST4, GAPDH, GAR1, GATAD2A, GDI1, GGA1, GNL2, GNL3L, GOLGA2, GOLGA3, GPATCH2L, GPBP1L1, GPC2, GPR68, GRAP2, GRB10, GRB2, GRB7, GRHL2, GRPR, GSE1, GSK3B, GTF2B, GTF2E1, GTF2H5, GTPBP1, GTPBP2, H1-0, H2AC20, H2AC4, H2AX, H2AZ2, H3-3A, H3-4, H4C1, HAT1, HCFC1, HDAC1, HDAC11, HDAC2, HDAC3, HDAC5, HDAC6, HDAC7, HDGF, HECW2, HGS, HIP1, HLA-DOA, HNRNPA1, HNRNPC, HNRNPD, HNRNPF, HNRNPH1, HNRNPK, HNRNPU, HNRNPUL2, HOXB9, HP1BP3, HPRT1, HSD17B10, HSP90AA1, HSP90AB1, HSPA1A, HSPA1L, HSPA4, HSPA5, HSPA6, HSPA8, HSPA9, HSPD1, HUWE1, ID1, ID2, ID3, IKBKB, IKBKE, IKBKG, IL2RB, IL2RG, ILF3, ILRUN, INMT, IP6K2, IPO13, IREB2, IRF1, IRF2BP2, IRF5, IRS1, ITK, JADE1, JAK1, JAK3, JUN, KAT2A, KAT2B, KAT5, KCNH3, KDM1A, KDR, KHDRBS3, KIFC1, KIT, KLF4, KLHL12, KLHL5, KMT2B, KPNA1, KPNA2, KPNB1, KRT40, KRTAP10-11, KRTAP10-3, KRTAP4-12, KRTAP5-9, LAGE3, LAMP2, LAMTOR5, LARP1, LARP4B, LARP7, LAS1L, LASP1, LAT, LATS1, LATS2, LCOR, LCP2, LENG1, LINGO1, LMBRD1, LMNA, LMNTD1, LMO2, LMO4, LMTK2, LNPEP, LRFN1, LRRC14, LRRC59, LRRK2, LSM2, LUC7L2, LYN, LYST, LZTS2, MAD2L2, MAGED1, MAGOHB, MAP1B, MAP2K1, MAP2K3, MAP3K5, MAP3K7, MAPK1, MAPK10, MAPK14, MAPK3, MAPK8, MAPK9, MAST2, MAVS, MAX, MBD2, MBD3, MBTPS1, MCM2, MCM6, MCM7, MDC1, MDM2, MED13, MED7, MEF2D, MEMO1, MEN1, MEOX2, MET, MGA, MGMT, MIB1, MICAL3, MIER1, MIS12, MKI67, MKKS, MLLT1, MND1, MOB4, MORF4L1, MOV10, MRFAP1L1, MRM3, MRPL1, MRPL10, MRPL11, MRPL19, MRPL3, MRPL45, MRPL49, MRPL58, MRPS2, MSH2, MT2A, MTA2, MTCL2, MTERF3, MTOR, MTPN, MTSS2, MVP, MYBBP1A, MYC, MYH6, NAA15, NAGK, NAT10, NCK1, NCK2, NCOA6, NDC80, NDUFAF3, NECAP1, NEDD8, NEDD9, NEIL2, NEK7, NF2, NFATC2, NFE2L2, NFKB1, NFKB2, NFKBIA, NFKBIB, NFKBIE, NFYA, NGFR, NKD2, NKRF, NME7, NOL9, NONO, NOP16, NOP2, NOP53, NOTCH1, NOTCH2, NPC2, NPM1, NR0B2, NR3C1, NR5A1, NUB1, NUCB1, NUDT16L1, NUDT21, NXT2, OBSL1, OPA1, OR12D2, OSBPL11, OSGIN1, OSGIN2, OSTF1, OTUB1, OTUB2, OTUD4, P4HA1, PABPC1, PABPC4, PACSIN2, PAN2, PAN3, PAPOLA, PAQR7, PARVG, PATL1, PAX7, PCBP1, PCBP2, PCDH9, PCDHB12, PCM1, PCNA, PCSK4, PDAP1, PDCD5, PDCD6IP, PDE7A, PDGFRA, PDGFRB, PDIA3, PDIA4, PDPK1, PELP1, PFKL, PGAM5, PHF20L1, PHGDH, PIAS1, PIAS2, PIK3CA, PIK3R1, PIK3R2, PIN1, PINK1, PITX1, PKM, PKN2, PLCB3, PLCB4, PLCG1, PLEKHA1, PLPPR3, PLSCR1, PML, POFUT4, POLE2, POLH, POLR1A, POLR2A, POLR2C, POLR2J, POLR2L, POP5, POU1F1, PPAN, PPARGC1B, PPM1G, PPP1CA, PPP1CC, PPP1R18, PPP2CA, PPP4C, PRDM2, PRDX1, PRDX2, PRDX4, PRKAB2, PRKCZ, PRKN, PRKRA, PRMT1, PRPF4, PRR20A, PSEN1, PSEN2, PSMA1, PSMA2, PSMA5, PSMC3, PSMC3IP, PTBP1, PTBP2, PTK2, PTK6, PTMS, PTPN23, PTPRS, PWP1, RAB6A, RABAC1, RABGEF1, RABIF, RAC1, RACK1, RAD51, RASSF5, RAVER1, RAX2, RB1, RB1CC1, RBBP4, RBBP7, RBM28, RBM39, RBM42, RBPMS, RBX1, RC3H1, RDM1, REL, RELA, RELB, RERE, REST, RFC2, RFX6, RHOXF2, RNF10, RNF2, RNF213, RNF214, RNF31, RNPS1, ROR1, RPA1, RPA2, RPA3, RPL12, RPL18, RPL21, RPL23, RPL28, RPL3, RPL30, RPL31, RPL32, RPL34, RPL36, RPL37A, RPN2, RPS10, RPS11, RPS13, RPS14, RPS16, RPS18, RPS19, RPS2, RPS20, RPS21, RPS25, RPS27, RPS7, RPS9, RPSA, RPTOR, RRBP1, RSL1D1, RUNDC3A, RXRA, RYK, S1PR1, SAE1, SAFB, SAP30, SAP30BP, SART1, SAT1, SCARA5, SDCBP, SEC14L4, SEC24C, SEC31A, SEPTIN7, SERBP1, SETD7, SETDB1, SF1, SF3A1, SF3A2, SF3A3, SF3B2, SF3B3, SF3B6, SFPQ, SGPL1, SGTA, SH3KBP1, SHB, SHBG, SHMT2, SIN3A, SIN3B, SIRPB1, SIRT1, SIRT7, SKP1, SKP2, SLC25A10, SLC36A1, SLC38A9, SLC39A1, SLC41A3, SLC7A1, SLFN11, SMAD3, SMARCA2, SMARCA4, SMARCB1, SMARCC1, SMC1A, SMG7, SMN1, SMURF1, SNCA, SNCAIP, SND1, SNRNP200, SNRNP25, SNRNP70, SNRPB, SNRPD2, SNW1, SOCS3, SOD2, SP1, SP2, SP3, SPAG5, SPATA2, SPATA22, SPC24, SPEG, SPMIP6, SQSTM1, SRC, SRPK1, SRPK2, SRRM1, SRRM2, SRSF1, SRSF10, SRSF2, SRSF3, SRSF4, SRSF6, SRSF9, SSB, SSRP1, STARD3NL, STAT1, STAT3, STAU1, STK16, STRAP, STRBP, SUMO1, SUMO2, SUMO3, SUPT16H, SUZ12, SYNCRIP, SYNE4, SYP, SZT2, TAB3, TAC3, TACC1, TAF10, TAF5L, TAF6, TAF7, TAF9, TAF9B, TALDO1, TAOK2, TARBP2, TARDBP, TBC1D4, TBK1, TBL3, TBP, TBX6, TCEA2, TCF3, TCF4, TCL1B, TCOF1, TECTB, TERF2IP, TFAP4, TGFB1, THAP1, THAP7, THRA, THRB, TIAM1, TICRR, TIMM50, TINAGL1, TINF2, TIPRL, TK1, TLCD3A, TLE5, TMA16, TMEM165, TMEM171, TMEM248, TMEM50A, TNFRSF4, TNFRSF9, TNIP1, TNIP2, TNRC18, TNRC6C, TNS2, TOLLIP, TOP1, TOPBP1, TP53, TP63, TPRKB, TRAF1, TRAF2, TRAF3, TRAF4, TRAF5, TRAF6, TRAPPC10, TRAPPC14, TRAPPC2L, TRIM15, TRIM21, TRIM23, TRIM27, TRIM36, TRIM9, TRIP4, TRMT1L, TRMU, TRRAP, TRUB1, TSG101, TSSC4, TSTD2, TTC19, TTR, TUBA1A, TUBA1B, TUBA3C, TUBA4A, TUBB, TUBB4A, TUBG1, TUBGCP3, TUBGCP4, TXLNA, TXNL4B, U2AF2, UACA, UBASH3A, UBB, UBC, UBD, UBE2D1, UBE2D3, UBE2H, UBE2I, UBE2K, UBE2M, UBE2O, UBE2U, UBE2W, UBE2Z, UBE3A, UBE3C, UBL4A, UHRF2, UNC13B, UPF2, USP11, USP28, USP39, USP47, USP9X, UTP14C, VAV1, VBP1, VCL, VCP, VDAC2, VEGFA, VHL, VIM, VPS25, VPS72, VTI1B, WBP4, WDHD1, WDR37, WDR5, WDR90, WFIKKN1, WIZ, WSB2, WWOX, XRCC1, XRCC3, XRCC5, XRCC6, XRN2, YAP1, YBX1, YTHDF2, YWHAB, YWHAE, YWHAQ, YWHAZ, YY1, ZAP70, ZBED4, ZBTB16, ZBTB32, ZBTB35, ZBTB7A, ZC3H3, ZC3H4, ZC3HAV1, ZDHHC17, ZNF107, ZNF121, ZNF250, ZNF414, ZNF444, ZNF490, ZNF552, ZNF554, ZNF564, ZNF680, ZNF681, ZNF696, ZNF765, ZNF777, ZNF865, ZXDB

Column: 41598_2017_7481_MOESM6_ESM.xlsx-pancreas-Genes_in_PIE-MIN
Caption: (Supplementary Data 4) onto PIE-MINs of ovarian, breast, and pancreatic cancers, respectively (Supplementary Data **5**)  Supplementary Dataset 5
Genes (908): ABCF2, ABHD4, ABI2, ABL1, ACAT2, ACOX1, ACP1, ACTA1, ACTB, ACTC1, ACTG1, ACTN1, ACTN4, ACTR8, ACVR2A, ACY1, ADCK2, ADH5, ADK, ADSS2, AFF1, AGFG1, AGO1, AGO2, AGPAT1, AHCY, AIRE, AK1, AK2, ALB, ALDOB, ALG13, ALG9, ANAPC10, ANKIB1, ANKRD10, ANKRD40, ANP32B, ANXA2, AP3M1, AP4B1, AP4M1, APBB1, APEX1, APIP, APOE, APP, APPBP2, APTX, ARAP1, ARFGEF2, ARHGAP32, ARHGEF19, ARL2, ARL3, ASB12, ASCC1, ASPH, ATCAY, ATF4, ATF7, ATG10, ATG12, ATG3, ATG4B, ATG5, ATG7, ATL3, ATM, ATOX1, ATP5F1A, ATP6AP1, ATP6V1E1, ATR, AXIN1, BAG3, BAP1, BAZ2A, BBS2, BBX, BCAP29, BCAR3, BCL2L13, BCS1L, BHLHE40, BRCA1, BRD3, BRD4, BRF2, BTBD7, BTG1, BTK, C1QBP, C20orf141, C22orf39, C9orf72, C9orf78, CACUL1, CAND1, CAPRIN1, CAPZB, CARM1, CASC3, CASP9, CAT, CBX5, CBX6, CCAR2, CCDC106, CCDC157, CCDC28B, CCDC85C, CCDC93, CCDC97, CCNA2, CCNG1, CCNK, CCT4, CCT7, CD81, CDC25A, CDC5L, CDIPT, CDK2, CDK6, CELF1, CELF2, CEP250, CEP43, CEP76, CEP85, CGGBP1, CHAF1A, CHCHD3, CHEK2, CHUK, CKB, CLOCK, CLSTN1, CMAS, CNOT1, CNOT10, CNOT2, CNOT7, CNOT8, COPS2, COPS4, COPS5, COPS6, COQ6, COQ9, CPSF2, CREBBP, CRIPT, CRK, CRKL, CRMP1, CRNKL1, CSDE1, CSNK1A1, CSNK1E, CSNK1G1, CSNK2A1, CSNK2B, CSTF1, CSTF2T, CTIF, CTNNB1, CUL2, CUL3, CUL4A, CUL4B, CUL5, CUL7, CUL9, CYB5R1, DCAF6, DCAF7, DCAF8, DCTD, DCUN1D1, DDX23, DEK, DENR, DFFA, DHDDS, DHRS7B, DHX30, DHX8, DIXDC1, DMD, DMRTA1, DMTN, DNAJA3, DNAJB12, DNAJC16, DNAJC21, DNAJC9, DNM1L, DNM2, DOCK6, DOCK7, DOLK, DR1, DRAM2, DST, DTNBP1, DTWD1, DTX3L, DUSP18, DYNC1H1, DYNC2I1, DYRK1B, ECD, ECH1, EEF1A1, EEF1B2, EEF1D, EEF1G, EGFR, EIF2B3, EIF3H, EIF4A2, EIF4E2, EIF5A, ELAVL1, ELMO2, ELOA, EMC1, ENDOV, ENKUR, ENO3, ENY2, EPAS1, EPOR, ERG, ERG28, ERGIC3, ESR1, EWSR1, EXOC1, EZR, FAM120A, FAM89B, FBXO2, FBXO33, FBXO42, FBXO6, FBXW8, FES, FGFR1OP2, FHIP2A, FIBP, FKBP3, FKBP9, FLOT1, FN1, FOS, FOXK2, FOXP3, FXR2, FYCO1, FYN, GAB1, GAB2, GABARAP, GABARAPL1, GABARAPL2, GABPA, GAPDH, GATA1, GCC2, GDI1, GEMIN7, GIGYF2, GLO1, GM2A, GNB5, GNPDA2, GOLGA4, GOLM2, GPATCH8, GRAP2, GRB10, GRB2, GTF2B, GTF2E1, GTF2H1, GTF3C4, H2AX, H2AZ2, H2BC17, H3C1, H4C1, HADHB, HARS1, HAT1, HCFC1, HCK, HDAC1, HDAC5, HDAC6, HDDC2, HECW2, HELZ, HERC4, HEXA, HGS, HIF1AN, HIRIP3, HK1, HM13, HNRNPA1, HNRNPA3, HNRNPD, HNRNPF, HNRNPH3, HNRNPLL, HNRNPR, HNRNPU, HOXA7, HOXB4, HOXB9, HSD17B10, HSD17B4, HSP90AA1, HSP90AB1, HSPA1A, HSPA1L, HSPA6, HSPA8, HSPA9, HSPB1, HTRA2, HVCN1, IDE, IFT20, IFT46, IFT52, IFT54, IGBP1, IGSF8, IKBKE, IKZF1, IKZF2, IKZF3, IKZF5, IL13RA1, IL17RA, IL25, ILK, ILKAP, IMMT, INF2, ING4, INIP, INPP5D, INPP5E, INPP5K, INPPL1, INSR, INTS8, IPO8, IPO9, IQCB1, IQSEC1, IRF1, IST1, ITCH, ITFG1, ITK, ITPK1, JOSD2, JRK, JUNB, KANSL1, KAT5, KAT6A, KAT7, KAT8, KCTD18, KEAP1, KIF5A, KLHL8, KLHL9, KMT2A, KMT2C, KRT10, KRT85, KRT9, KRTAP10-7, KTN1, LANCL1, LAT2, LATS2, LCK, LCMT2, LDOC1, LGR4, LIG4, LMAN1, LNX1, LRIF1, LRMDA, LRRN2, LUC7L2, LYN, MACF1, MADD, MAG, MAGEA11, MAN1B1, MAP1A, MAP1B, MAP1LC3A, MAP1LC3B, MAP1LC3C, MAP3K3, MAP4, MAPK1, MAPK11, MAPK14, MAPK3, MAPK4, MAPK6, MAPK8, MAPK9, MAPRE1, MAPRE2, MARK2, MARK3, MBTPS2, MCM3AP, MCRS1, MCTS1, MDFI, MDM2, MECR, MED28, MED7, MET, METTL13, METTL17, METTL23, METTL26, MEX3B, MGMT, MKKS, MLLT6, MMS19, MOB3A, MON1B, MORF4L1, MPP2, MPRIP, MRPL27, MRPL57, MRPL58, MRPS17, MSL1, MSL2, MSL3, MST1R, MTA3, MTCH2, MTF1, MYC, MYH9, NANS, NASP, NAXE, NCAPD3, NCDN, NCK1, NCK2, NCOA3, NDUFA2, NDUFA5, NDUFB3, NDUFS3, NEDD8, NEFH, NEMF, NFATC3, NFKB2, NFRKB, NFX1, NKIRAS2, NKX3-2, NMI, NNT, NOL11, NOS3, NPEPL1, NPM1, NPR2, NPRL3, NT5C2, NTMT1, NUBP2, NUCLEOLIN, NUDC, NUP85, NVL, OBSL1, ODR4, OGT, OLA1, ORC4, ORC5, OTUB1, OXR1, PABPC1, PAF1, PAIP2, PAN2, PARD3, PARP2, PAXBP1, PAXIP1, PCBP2, PCDH19, PCID2, PCNA, PCTP, PDCD10, PDCD7, PDE6D, PDGFRB, PDSS2, PEDS1-UBE2V1, PEX5, PEX5L, PFDN6, PGK1, PHB1, PHF20, PHF20L1, PHF21A, PHF3, PHGDH, PHIP, PIGT, PIGV, PIK3CG, PIK3R1, PIK3R2, PIN1, PISD, PKM, PKNOX1, PLCG1, PLCG2, PLEKHA3, PLOD3, PLPBP, PNMA1, POLA2, POLR1A, POLR2B, POLR3C, PPA2, PPIH, PPM1F, PPP1CB, PPP1R13B, PPP1R8, PPP2CA, PPP2CB, PPP2R1A, PPP2R5A, PPP2R5D, PPP4R3B, PPP6R3, PRDX3, PRKCD, PRKCI, PRKDC, PRKN, PSEN2, PSMA1, PSMA3, PSMA5, PSMA7, PSMB2, PSMB4, PSMD13, PSMD4, PSMD5, PSME1, PTBP1, PTEN, PTK6, PTPMT1, PTPN11, PTPN12, PTPN9, PTPRB, PTPRC, PTPRG, PTPRJ, PTPRO, PUM2, PURB, PXN, RAB14, RAB18, RAB22A, RAB33B, RAB35, RAB39A, RAB3GAP1, RAB6A, RAB7A, RABEP1, RABEPK, RAD23A, RAD51C, RAF1, RAP1A, RARS1, RASA1, RASSF5, RB1CC1, RBBP4, RBBP5, RBBP7, RBM15B, RBM26, RBM39, RBM4, RCOR1, RCOR3, REEP4, RELA, RET, RIC8A, RIF1, RNASEH1, RNF111, RNF185, RNF2, RNF5, RNF7, RNPS1, ROCK1, RPA1, RPA2, RPA3, RPL13, RPL24, RPL7, RPL9, RPS6KA1, RREB1, RTF1, RTF2, RUFY1, RUVBL1, RUVBL2, S100A8, SAFB, SART1, SCAMP2, SCAMP3, SDAD1, SDHB, SDHD, SEPHS1, SET, SETDB1, SF3A2, SFPQ, SFR1, SFT2D1, SH2D1B, SH2D3A, SH3KBP1, SHC1, SHC3, SHKBP1, SIN3A, SIRT1, SIRT7, SKIC2, SKIC8, SLA, SLA2, SLC35B1, SLC35B3, SLC38A10, SLC3A2, SLC6A6, SLU7, SMAD1, SMAD2, SMAD3, SMAD4, SMAD9, SMARCAD1, SMARCAL1, SMC2, SMC3, SMC4, SMURF1, SNF8, SNN, SNRNP200, SNRPD3, SNW1, SNX14, SNX6, SOCS3, SOCS6, SOS1, SPPL3, SPRED2, SPTAN1, SPTBN1, SPTLC1, SQSTM1, SRC, SRPK2, SRRM1, SRRM2, SRRT, SRSF3, SSR2, SSU72, STAM2, STAT1, STAT5B, STAU1, STAU2, STK16, STT3B, STUB1, STX4, STX6, STXBP1, SUMF1, SUMO1, SUMO2, SUMO3, SUPT5H, SUPT6H, SUPT7L, SUZ12, SYK, SYMPK, SYNPO, TAB2, TADA3, TAF5L, TAF9, TARDBP, TARS2, TBC1D12, TBL1XR1, TCHP, TEC, TERF1, TERF2, TERT, TEX261, TFAP2A, TFCP2, TFPT, THAP6, THBS1, THOC5, TIA1, TIMM17A, TIMM44, TK1, TM2D1, TM9SF2, TMEM126B, TMEM127, TMEM128, TMEM135, TMEM216, TMEM218, TMEM242, TMEM39A, TMEM50A, TMEM50B, TMEM59, TMEM63C, TMEM87A, TMPRSS5, TNK2, TNRC6A, TNRC6B, TNS1, TNS3, TNS4, TOB1, TOB2, TOLLIP, TOP1, TOPBP1, TOR1A, TP53, TPI1, TPR, TPSG1, TRAF2, TRAF3, TRAF6, TRAP1, TRIB3, TRIM28, TRIM33, TRIM59, TRIP12, TRMT5, TSEN34, TSLIG2, TTC4, TTF1, TUBB, TUBB2A, TUBB2B, TULP3, TYSND1, UBA6, UBALD1, UBB, UBC, UBD, UBE2B, UBE2H, UBE2I, UBE2N, UBQLN1, UBQLN4, UBR5, UBR7, UBXN2B, UCHL5, ULK2, UPF2, UQCRC2, UQCRQ, USP11, USP22, USP25, USP7, UTP14A, VAMP4, VAPA, VAV1, VAV2, VAV3, VCL, VCP, VDAC2, VHL, VIPAS39, VKORC1, VPS13D, VPS26A, VPS29, VPS35, VPS50, WAC, WDR45B, WDR48, WDR5, WRNIP1, WWP2, XPNPEP1, XPO1, XRCC5, YAP1, YEATS2, YES1, YTHDF2, YWHAB, YWHAE, YWHAZ, YY1, ZBTB11, ZBTB22, ZBTB43, ZC3H4, ZCCHC12, ZDHHC17, ZDHHC22, ZDHHC5, ZFP36, ZFYVE16, ZMIZ1, ZMYND15, ZNF148, ZNF24, ZNF317, ZNF35, ZNF419, ZNF672, ZNF689, ZNF830, ZNF835, ZNRF1, ZSCAN21, ZSWIM7, ZZZ3

Column: 41598_2017_7481_MOESM7_ESM.xlsx-Breast_cancer-Unnamed_0
Caption: red border found in ovarian, breast, and pancreatic PIE-MINs (Figs 4 d, 5d and **6**)  Supplementary Dataset 6
Genes (300): A1BG, A4GALT, ABCB6, ACAP2, ACO2, ACP4, ADAD2, ADGRB1, ADTRP, AFF1, AFF4, AHDC1, AHNAK, ALPL, AMZ1, ANHX, ANKRD24, ANO7, ANXA7, APIP, APMAP, ARCN1, ARID2, ARL4D, ASGR1, ASNSD1, ATAD3B, ATM, B4GALT1, BARD1, BIRC7, BRCA1, BTBD3, C1D, C21orf58, CACNA1S, CACUL1, CAND1, CARNS1, CCDC178, CCDC57, CDH15, CDHR2, CDK9, CEACAM4, CEP170, CEP170B, CHADL, CHAF1A, CHRM4, CINP, CLPS, COPS4, COX10, COX7A2L, CRYGD, CSGALNACT2, CST4, CTBS, CTU2, CUL1, CYB5R1, CYP3A43, CYP3A7-CYP3A51P, DAB2IP, DCAF12, DDB1, DDX51, DESI2, DIPK1B, DIRAS1, DISP3, DMRTA2, DNM2, DOCK9, DPEP1, DTNB, DTX3, DUX1, DYNC1H1, ELK1, EMC6, EPS8L3, ERLN, ERN2, EXOSC3, F10, FAAP24, FAIM2, FAM153A, FAM161A, FBXO27, FBXW7, FBXW8, FCHO1, FGF3, FIP1L1, FUT5, FXN, GAREM1, GARIN4, GATAD2A, GBGT1, GEMIN5, GGA1, GJB3, GNB3, GOLGA2, GOLGA3, GPC2, GRB2, GRPR, GSTT4, GTF2H5, HCN2, HDAC1, HMCES, HOXC12, HS2ST1, HS3ST5, HSPA4, ILRUN, IREB2, KCNA10, KCNH4, KCNN1, KCNQ4, KMT2D, KRT75, L3MBTL4, LENG1, LENG9, LHX5, LINGO1, LMBRD1, LRFN1, LRFN4, LRRC37A2, LRRC52, LYSET, MAGED1, MAPK8IP1, MATN1, MDM2, MED17, MEF2D, MESP2, MIOX, MIS12, MKKS, MLLT1, MPV17L, MUC8, NAGPA, NF2, NGFR, NKX1-1, NSRP1, NTN3, OBP2A, OSBPL7, OSGIN2, OTUD4, OTUD7A, PAQR7, PARP10, PAX7, PCDHB12, PCSK4, PDAP1, PDCD6IP, PDPK1, PIN1, PITHD1, PITX1, PKD2L1, PKN2, PLCB3, PLEKHN1, PLPPR3, PLXNA2, POFUT1, POM121, PPP1R37, PRB1, PRDM2, PRDX4, PREP, PRIM2, PRPSAP2, PSEN1, PSEN2, PTMS, PTPRS, PYGO2, RAB29, RAB6A, RAD51, RAX2, RERE, RNF207, RPA1, RPA3, RSRC1, RTBDN, RUNDC3A, SACK1C, SAP30, SART1, SCARA5, SDF4, SENP1, SERINC2, SH3BP1, SIKE1, SLC19A1, SLC25A40, SLC36A1, SLC38A9, SLC7A1, SLF2, SLURP1, SMIM13, SNRNP70, SNRPB, SORT1, SP2, SP3, SPATA2, SPATA21, SPC24, SPN, SRC, SRCAP, SRPK2, SSC5D, SSTR3, STAU1, STYX, SYNE4, TAC3, TAF5L, TALDO1, TBL3, TCAP, TCF3, TCL1B, TECTB, TGS1, THRB, TICRR, TLCD3A, TM4SF5, TMCC2, TMEM134, TMEM17, TMEM171, TMEM220, TMEM248, TNFRSF4, TNRC6C, TPSD1, TRAF1, TRAF2, TRAPPC9, TRIM27, TRIM65, TRPV4, TSG101, TTC31, TTLL3, TUBA4B, TUBGCP3, TXLNA, UBC, UBE2H, UBE2W, UBXN8, UHRF2, UQCRC1, USP28, VENTX, VHL, VPS72, VRTN, VTI1B, WDR90, WSB2, ZACN, ZBED3, ZBTB7A, ZC3H3, ZC3H4, ZKSCAN5, ZNF107, ZNF414, ZNF770, ZNF777, ZNF865, ZXDB

Column: 41598_2017_7481_MOESM7_ESM.xlsx-Breast_cancer_PIE-MIN-FAM223B
Caption: red border found in ovarian, breast, and pancreatic PIE-MINs (Figs 4 d, 5d and **6**)  Supplementary Dataset 6
Genes (283): A4GALT, ABCB6, ACAP2, ACO2, ACP4, ADAD2, ADGRB1, ADTRP, AFF1, AFF4, AHDC1, AHNAK, ALPL, AMZ1, ANHX, ANKRD24, ANO7, ANXA7, APIP, APMAP, ARCN1, ARID2, ARL4D, ASGR1, ASNSD1, ATAD3B, ATM, B4GALT1, BARD1, BIRC7, BRCA1, BTBD3, C1D, C21orf58, CACNA1S, CACUL1, CAND1, CARNS1, CCDC57, CDH15, CDHR2, CDK9, CEACAM4, CEP170, CEP170B, CHADL, CHAF1A, CHRM4, CINP, CLPS, COPS4, COX10, COX7A2L, CRYGD, CSGALNACT2, CTBS, CTU2, CUL1, CYB5R1, CYP3A7-CYP3A51P, DAB2IP, DCAF12, DDB1, DDX51, DESI2, DIPK1B, DIRAS1, DISP3, DMRTA2, DNM2, DOCK9, DPEP1, DTNB, DTX3, DUX1, DYNC1H1, ELK1, EMC6, EPS8L3, ERN2, EXOSC3, FAAP24, FAIM2, FAM153A, FAM161A, FBXO27, FBXW7, FCHO1, FGF3, FIP1L1, FUT5, FXN, GAREM1, GARIN4, GATAD2A, GBGT1, GEMIN5, GGA1, GJB3, GNB3, GOLGA2, GOLGA3, GPC2, GRB2, GRPR, GSTT4, GTF2H5, HCN2, HDAC1, HMCES, HOXC12, HS2ST1, HS3ST5, HSPA4, ILRUN, IREB2, KCNA10, KCNH4, KCNN1, KCNQ4, KMT2D, KRT75, L3MBTL4, LENG1, LENG9, LHX5, LMBRD1, LRFN1, LRFN4, LRRC37A2, LRRC52, LYSET, MAGED1, MAPK8IP1, MATN1, MDM2, MED17, MEF2D, MESP2, MIOX, MIS12, MKKS, MLLT1, MPV17L, MUC8, NAGPA, NF2, NGFR, NKX1-1, NSRP1, NTN3, OBP2A, OSBPL7, OSGIN2, OTUD4, OTUD7A, PAQR7, PARP10, PAX7, PCDHB12, PCSK4, PDAP1, PDCD6IP, PDPK1, PIN1, PITHD1, PKD2L1, PKN2, PLCB3, PLEKHN1, PLPPR3, PLXNA2, POFUT1, POM121, PPP1R37, PRB1, PRDM2, PRDX4, PREP, PRIM2, PRPSAP2, PSEN1, PSEN2, PTMS, PTPRS, PYGO2, RAB29, RAB6A, RAD51, RAX2, RERE, RNF207, RPA1, RPA3, RSRC1, RTBDN, RUNDC3A, SACK1C, SAP30, SART1, SDF4, SENP1, SERINC2, SH3BP1, SIKE1, SLC19A1, SLC25A40, SLC36A1, SLC38A9, SLC7A1, SLF2, SLURP1, SMIM13, SNRNP70, SNRPB, SORT1, SP2, SP3, SPATA2, SPATA21, SPN, SRC, SRPK2, SSC5D, SSTR3, STAU1, STYX, SYNE4, TAC3, TAF5L, TALDO1, TBL3, TCAP, TCF3, TCL1B, TECTB, TGS1, THRB, TICRR, TLCD3A, TMCC2, TMEM134, TMEM17, TMEM248, TNFRSF4, TNRC6C, TPSD1, TRAF1, TRAF2, TRAPPC9, TRIM27, TRIM65, TRPV4, TSG101, TTC31, TTLL3, TUBA4B, TUBGCP3, TXLNA, UBC, UBE2H, UBE2W, UBXN8, UHRF2, USP28, VENTX, VHL, VPS72, VRTN, VTI1B, WDR90, WSB2, ZACN, ZBED3, ZBTB7A, ZC3H3, ZC3H4, ZNF107, ZNF414, ZNF770, ZNF777, ZNF865, ZXDB

Column: 41598_2017_7481_MOESM7_ESM.xlsx-Breast_cancer_PIE-MIN-CYP3A7-CYP3AP1
Caption: red border found in ovarian, breast, and pancreatic PIE-MINs (Figs 4 d, 5d and **6**)  Supplementary Dataset 6
Genes (54): A1BG, ANXA7, ARID2, ATM, BARD1, BRCA1, CAND1, CCDC178, CEP170, CST4, CUL1, CYP3A43, CYP3A7-CYP3A51P, DDB1, DIRAS1, DYNC1H1, ERLN, F10, FBXW7, FBXW8, GOLGA2, GRB2, HDAC1, HSPA4, LINGO1, MAGED1, NGFR, PCSK4, PITX1, PKN2, PRDX4, PSEN2, RPA1, SCARA5, SP3, SPC24, SRC, SRCAP, SRPK2, STAU1, SYNE4, TAF5L, THRB, TM4SF5, TMEM171, TMEM220, TMEM248, TRAF1, TRAF2, TRIM27, UBC, UQCRC1, USP28, ZKSCAN5

Column: 41598_2017_7481_MOESM7_ESM.xlsx-Ovarian_cancer-Unnamed_0
Caption: red border found in ovarian, breast, and pancreatic PIE-MINs (Figs 4 d, 5d and **6**)  Supplementary Dataset 6
Genes (180): ADAM15, ALCAM, AMACR, AMER2, ANAPC11, ANKRD11, APC, APOBEC1, APP, ARID4B, ART3, ASB10, ATCAY, ATF2, AVP, B3GNT6, BAHD1, BRCA1, BRIX1, CABP1, CASP8, CCDC149, CCDC8, CCT8, CD70, CELA3A, CERCAM, CHERP, CLPS, CPSF2, CREBBP, CSMD3, CUL2, CYB561A3, CYP2C9, CYTH3, DAB2IP, DAZAP2, DBR1, DDB1, DDX39A, DDX56, DMD, DNAJC5, DNMT1, DOK1, DPEP1, DPY19L1, EFCAB6, EGFR, EIF3F, EMC7, ETV1, FBXO10, FBXW8, FCER2, FGF6, FOXK2, FOXO3, FUT5, FUT6, GON4L, GPR32, GRIN2A, GRIN3B, GYPB, HAP1, HDAC3, HERC2, HIF1AN, HPRT1, HSD17B12, HSP90AA1, HSPA5, HTT, IRGQ, ITGB2, KCNA4, KCNK7, KRTAP7-1, LATS2, LBR, LCNL1, LGI3, LINGO3, LRRC28, LYPD8, LZTS1, MAGIX, MAT2B, MBD3, MGST3, MOB1A, MRPL34, MYBL2, MYC, MYCN, MYOM2, MYOZ3, NDUFA10, NEB, NECAP2, NEDD1, NFKBIB, NODAL, NPRL3, NR2F6, NSRP1, OGFOD1, OOEP, OR13C4, OR2B6, P2RY6, PAICS, PARP1, PDCD1, PEX5L, POLDIP3, POLR2A, POLR2C, POLR2K, PRM1, PRND, RAF1, RAP2A, RB1, RNF122, RNF181, RNF7, RNMT, RPL36, RPS4Y1, RPSA, SAMD14, SAP30L, SARDH, SDHC, SERP2, SF3B6, SFTPC, SH3GL2, SHKBP1, SIN3A, SIRT1, SKP2, SLC10A7, SLC22A7, SLC43A3, SMIM22, SNRPB2, SPAAR, SPHK1, SPHKAP, SYNCRIP, TAF1, TATDN2, TES, THEM6, TMEM254, TMEM62, TMIGD2, TMSB4Y, TRIM15, TRIO, TRUB1, TSPEAR, TSPY1, UBC, UBQLN1, USP12, UTF1, WASL, ZAN, ZC3H15, ZDHHC5, ZHX3, ZNF396, ZNF446, ZNF517, ZNF587

Column: 41598_2017_7481_MOESM7_ESM.xlsx-Ovarian_cancer_PIE-MIN-ZC3H15
Caption: red border found in ovarian, breast, and pancreatic PIE-MINs (Figs 4 d, 5d and **6**)  Supplementary Dataset 6
Genes (153): ADAM15, ALCAM, AMACR, ANAPC11, ANKRD11, APC, APOBEC1, APP, ARID4B, ASB10, ATCAY, ATF2, AVP, B3GNT6, BAHD1, BRCA1, BRIX1, CABP1, CASP8, CCDC149, CCDC8, CCT8, CELA3A, CERCAM, CHERP, CLPS, CPSF2, CREBBP, CUL2, CYB561A3, CYP2C9, CYTH3, DAB2IP, DAZAP2, DBR1, DDB1, DDX56, DMD, DNAJC5, DNMT1, DOK1, DPEP1, DPY19L1, EFCAB6, EGFR, EMC7, ETV1, FBXO10, FCER2, FGF6, FOXK2, FOXO3, FUT5, FUT6, GON4L, GPR32, GRIN2A, GYPB, HAP1, HDAC3, HERC2, HIF1AN, HPRT1, HSD17B12, HSP90AA1, HSPA5, HTT, IRGQ, ITGB2, KCNK7, KRTAP7-1, LATS2, LBR, LCNL1, LINGO3, LRRC28, LYPD8, LZTS1, MAGIX, MAT2B, MBD3, MGST3, MOB1A, MYBL2, MYC, MYCN, MYOZ3, NDUFA10, NEB, NECAP2, NEDD1, NFKBIB, NODAL, NPRL3, NSRP1, OGFOD1, OR13C4, OR2B6, PAICS, PARP1, PDCD1, POLDIP3, POLR2A, POLR2C, POLR2K, PRM1, PRND, RAF1, RAP2A, RB1, RNF122, RNF7, RNMT, RPL36, RPSA, SAMD14, SAP30L, SARDH, SDHC, SF3B6, SFTPC, SIN3A, SIRT1, SKP2, SLC10A7, SLC22A7, SNRPB2, SPAAR, SPHK1, SYNCRIP, TAF1, TATDN2, TES, TMEM254, TMEM62, TMIGD2, TMSB4Y, TRIM15, TRIO, TRUB1, TSPEAR, TSPY1, UBC, UBQLN1, USP12, WASL, ZAN, ZC3H15, ZHX3, ZNF396, ZNF446, ZNF517, ZNF587

Column: 41598_2017_7481_MOESM7_ESM.xlsx-Ovarian_cancer_PIE-MIN-UBC
Caption: red border found in ovarian, breast, and pancreatic PIE-MINs (Figs 4 d, 5d and **6**)  Supplementary Dataset 6
Genes (84): ADAM15, ALCAM, AMER2, APC, APP, ARID4B, ART3, ATF2, BRCA1, CCDC8, CD70, CPSF2, CREBBP, CSMD3, CUL2, DDB1, DDX39A, DMD, DNMT1, EFCAB6, EGFR, EIF3F, ETV1, FBXW8, FGF6, FOXK2, FOXO3, FUT5, GON4L, GRIN2A, GRIN3B, HAP1, HDAC3, HERC2, HIF1AN, HPRT1, HSP90AA1, HSPA5, HTT, ITGB2, KCNA4, LATS2, LBR, LGI3, LZTS1, MRPL34, MYBL2, MYC, MYCN, MYOM2, NEB, NR2F6, OOEP, OR13C4, P2RY6, PARP1, PEX5L, POLR2K, RAF1, RAP2A, RB1, RNF181, RPS4Y1, RPSA, SERP2, SH3GL2, SHKBP1, SIN3A, SIRT1, SKP2, SLC43A3, SMIM22, SPHK1, SPHKAP, SYNCRIP, TAF1, THEM6, TRIO, TSPY1, UBC, UBQLN1, UTF1, ZDHHC5, ZNF446

Column: 41598_2017_7481_MOESM7_ESM.xlsx-Pancreatic_cancer-Unnamed_0
Caption: red border found in ovarian, breast, and pancreatic PIE-MINs (Figs 4 d, 5d and **6**)  Supplementary Dataset 6
Genes (303): ABCF2, ACTR8, ADCK2, ADGRB2, ADK, AFF1, AGPAT1, AK1, AK2, ANAPC10, AP1G1, APIP, APP, APPBP2, APTX, ARHGEF19, ARL2, ARL3, ASB12, ASCC1, ATCAY, ATF7, ATG10, ATOX1, ATP6AP1, ATR, BBS2, BCAP29, BCL2L13, BRCA1, BRD3, BRF2, BSDC1, C9orf72, CACUL1, CACYBP, CCDC106, CCDC97, CCT4, CEBPZOS, CEP85, CGGBP1, CHCHD3, CLOCK, CNOT10, COPS2, COPS4, CREBBP, CRIPT, CRNKL1, CSNK1E, CSNK1G1, CSNK2A1, CSTF1, CUL2, CUL7, DCAF6, DCAF8, DCTD, DDX23, DFFA, DHDDS, DHX30, DLGAP3, DNAJA3, DNAJB12, DNAJC21, DNAJC9, DST, DTX3L, DUSP18, DYNC1H1, ELAVL1, EMC1, ENDOV, ERGIC3, FAM89B, FBXO42, FBXW8, FIBP, FOXK2, GAB1, GEMIN7, GLO1, GNB5, GNPDA2, GRB2, GTF2B, GTF2H1, HAPSTR1, HCK, HEXA, HIF1AN, HNRNPA3, HNRNPH3, HNRNPLL, HNRNPU, HOXA7, HSD17B10, HTRA2, HVCN1, IDE, IFT54, ILKAP, ING4, INIP, INPP5E, INPP5K, INTS8, IQCB1, IRF1, IST1, ITPK1, JRK, JUNB, KAT6A, KAT7, KAT8, KCTD18, KLHL8, KLHL9, KMT2C, LANCL1, LRMDA, MACF1, MAGEA11, MAPK1, MAPK11, MARK3, MAX, MCM3AP, MED28, MED7, METTL17, METTL23, MLX, MMS19, MRPL57, MRPS17, MTA3, MTCH2, NBDY, NCDN, NCOA3, NDUFA2, NDUFA5, NDUFB3, NEFH, NFATC3, NNT, NPEPL1, NPM1, NPR2, NTMT1, OBSL1, OR51B2, ORC4, OTUB1, OTUD1, PAXBP1, PCBP2, PCDH19, PCID2, PDE6D, PEX5L, PFDN6, PHF3, PHRF1, PIGT, PIGV, PISD, PKNOX1, PLEKHA3, PNMA1, POLR3C, PPA2, PPIH, PPP1R8, PPP4R3B, PSMA1, PSMB2, PSMD4, PSMD5, PSME1, PTPMT1, PTPN11, PUM2, PURB, RAB6A, RAB7A, RABEP1, RAD23A, RAD51C, RAF1, RAP1A, RARS1, RASSF5, RBBP7, RBM14, RBM15B, RBM26, RBM4, RCOR1, REEP4, RELA, RIC8A, RNASEH1, RNF5, RO60, ROCK1, RPL9, RTF2, SAFB, SCAMP2, SDHB, SDHD, SEPHS1, SETDB1, SFT2D1, SHKBP1, SMAD2, SMAD9, SNF8, SNN, SNTB2, SNU13, SOS2, SPPL3, SPTLC1, SRPK2, SSU72, STAM2, STAU2, STK16, STMP1, STT3B, STX4, STX6, SUMO1, SUMO2, SUMO3, SUPT5H, SUPT7L, TADA3, TAF5L, TBC1D12, TBL1XR1, TCHP, TFCP2, THAP6, THUMPD3, TIA1, TIMM17A, TMEM126B, TMEM127, TMEM135, TMEM170A, TMEM216, TMEM242, TMEM50A, TMEM50B, TMEM59, TMEM63C, TMEM87A, TOB2, TOR1A, TRIM28, TRIP12, TSEN34, TUG1, TYSND1, UBALD1, UBC, UBE2B, UBE2I, UBXN2B, ULK2, UQCRC2, VAMP4, VAPA, VKORC1, VPS26A, VPS29, VPS50, WDR45B, XPO1, XRCC5, YEATS2, YTHDF2, ZBTB11, ZBTB22, ZCCHC12, ZCCHC18, ZFYVE16, ZMYND15, ZNF24, ZNF35, ZNF672, ZNF689, ZNF830, ZNRF1, ZSWIM7, ZZZ3

Column: 41598_2017_7481_MOESM7_ESM.xlsx-Pancreatic_cancer_PIE-MINs-MTA3
Caption: red border found in ovarian, breast, and pancreatic PIE-MINs (Figs 4 d, 5d and **6**)  Supplementary Dataset 6
Genes (290): ABCF2, ACTR8, ADCK2, ADK, AFF1, AGPAT1, AK1, AK2, ANAPC10, AP1G1, APIP, APP, APPBP2, APTX, ARHGEF19, ARL2, ARL3, ASCC1, ATF7, ATG10, ATOX1, ATP6AP1, ATR, BBS2, BCAP29, BCL2L13, BRCA1, BRD3, BRF2, BSDC1, C9orf72, CACUL1, CACYBP, CCDC106, CCDC97, CCT4, CEBPZOS, CEP85, CGGBP1, CHCHD3, CLOCK, CNOT10, COPS2, COPS4, CREBBP, CRIPT, CRNKL1, CSNK1E, CSNK1G1, CSNK2A1, CSTF1, CUL2, CUL7, DCAF6, DCAF8, DCTD, DDX23, DFFA, DHDDS, DHX30, DLGAP3, DNAJA3, DNAJB12, DNAJC21, DNAJC9, DST, DTX3L, DUSP18, DYNC1H1, ELAVL1, EMC1, ENDOV, ERGIC3, FAM89B, FBXO42, FIBP, FOXK2, GAB1, GEMIN7, GLO1, GNB5, GNPDA2, GRB2, GTF2B, GTF2H1, HAPSTR1, HCK, HEXA, HIF1AN, HNRNPA3, HNRNPH3, HNRNPLL, HNRNPU, HSD17B10, HTRA2, HVCN1, IDE, IFT54, ILKAP, ING4, INIP, INPP5E, INPP5K, INTS8, IRF1, IST1, ITPK1, JRK, JUNB, KAT6A, KAT7, KAT8, KCTD18, KLHL8, KLHL9, KMT2C, LANCL1, LRMDA, MACF1, MAGEA11, MAPK1, MAPK11, MARK3, MAX, MCM3AP, MED28, MED7, METTL17, METTL23, MLX, MMS19, MRPL57, MRPS17, MTA3, MTCH2, NBDY, NCDN, NCOA3, NDUFA2, NDUFA5, NDUFB3, NFATC3, NNT, NPEPL1, NPM1, NPR2, NTMT1, OBSL1, ORC4, OTUB1, OTUD1, PAXBP1, PCBP2, PCID2, PDE6D, PFDN6, PHF3, PHRF1, PIGT, PIGV, PISD, PKNOX1, PLEKHA3, PNMA1, POLR3C, PPA2, PPIH, PPP1R8, PPP4R3B, PSMA1, PSMB2, PSMD4, PSMD5, PSME1, PTPMT1, PTPN11, PUM2, PURB, RAB6A, RAB7A, RABEP1, RAD23A, RAD51C, RAF1, RAP1A, RARS1, RASSF5, RBBP7, RBM14, RBM15B, RBM26, RBM4, RCOR1, REEP4, RELA, RIC8A, RNASEH1, RNF5, RO60, ROCK1, RPL9, RTF2, SAFB, SCAMP2, SDHB, SDHD, SEPHS1, SETDB1, SFT2D1, SMAD2, SMAD9, SNF8, SNN, SNTB2, SNU13, SOS2, SPPL3, SPTLC1, SRPK2, SSU72, STAM2, STAU2, STK16, STMP1, STT3B, STX4, STX6, SUMO1, SUMO2, SUMO3, SUPT5H, SUPT7L, TADA3, TAF5L, TBC1D12, TBL1XR1, TCHP, TFCP2, THAP6, THUMPD3, TIA1, TIMM17A, TMEM126B, TMEM127, TMEM135, TMEM170A, TMEM216, TMEM242, TMEM50A, TMEM50B, TMEM59, TMEM63C, TMEM87A, TOB2, TOR1A, TRIM28, TRIP12, TSEN34, TUG1, TYSND1, UBALD1, UBC, UBE2B, UBE2I, UBXN2B, ULK2, UQCRC2, VAMP4, VAPA, VKORC1, VPS26A, VPS29, VPS50, WDR45B, XPO1, XRCC5, YEATS2, YTHDF2, ZBTB11, ZBTB22, ZFYVE16, ZMYND15, ZNF24, ZNF35, ZNF672, ZNF689, ZNF830, ZNRF1, ZSWIM7, ZZZ3

Column: 41598_2017_7481_MOESM7_ESM.xlsx-Pancreatic_cancer_PIE-MINs-UBC
Caption: red border found in ovarian, breast, and pancreatic PIE-MINs (Figs 4 d, 5d and **6**)  Supplementary Dataset 6
Genes (81): ABCF2, ACTR8, ADGRB2, APP, APPBP2, ASB12, ATCAY, ATF7, ATR, BRCA1, BRD3, BRF2, CCDC106, CREBBP, CRNKL1, CSTF1, CUL7, DDX23, DHDDS, DHX30, DST, DYNC1H1, ELAVL1, ENDOV, FBXW8, GTF2B, HCK, HNRNPH3, HNRNPU, HOXA7, HTRA2, IDE, IQCB1, IRF1, JUNB, KAT8, LRMDA, MACF1, MAGEA11, MAPK1, MAPK11, MCM3AP, NCOA3, NEFH, NPM1, OBSL1, OR51B2, PCBP2, PCDH19, PCID2, PEX5L, PHF3, PNMA1, RAD23A, RAF1, RAP1A, RARS1, RBBP7, RNF5, RPL9, SDHB, SETDB1, SHKBP1, SMAD2, SMAD9, STAU2, SUMO1, SUMO2, SUMO3, SUPT5H, TFCP2, TMEM63C, TRIM28, UBC, UBE2B, UBE2I, VKORC1, XPO1, ZCCHC12, ZCCHC18, ZNF672
